Paper: PMC12167180
Gene lists read by software from the paper's tables and supplementary files (Rummagene). Names were converted to human gene symbols, whatever the organism studied; row order is not kept.

Column: 40123_2025_Article_1151.nxml-Table_3-Gene
Genes (6): BEST1 RP1 ABCA4 RDH12 SEMA4A PDE6B
